Paper: PMC11837653 (part 3 of 3)
Source: Rummagene, which extracts columns of genes from supplementary tables. Genes are given as human symbols even where the study used another organism, and not in the table's order.

Column: 12967_2024_6051_MOESM13_ESM.xlsx-Sheet1-Unnamed_126
Genes (31): IL9, KYNU, LTA4H, MET, MXD1, MXRA5, MYH10, MYL3, NABP1, NAP1L2, NDUFA9, NEK2, NFE2, NFIL3, NFKBIE, NOP2, NUMA1, ODC1, P2RX6, PAPSS2, PDE4B, PLOD2, PMS2, PPP3R1, PRMT2, PSMB3, RAB27A, SERPING1, SLC67A1, SSRP1, TSN

Column: 12967_2024_6051_MOESM13_ESM.xlsx-Sheet1-Unnamed_127
Genes (32): INHBA, LCAT, LTF, MIF, MYC, MYH9, MYL4, MYL9, NDUFA5, NDUFAB1, NET1, NFE2L1, NGF, NINJ1, NOCT, NRP1, NUP50, OSTC, P2RY4, PCP4, PDLIM3, PELI1, PNN, PNO1, PPT1, PROCR, PSMC4, RASGRP1, SH2B2, SLC7A1, STX3, TSSK2

Column: 12967_2024_6051_MOESM13_ESM.xlsx-Sheet1-Unnamed_128
Genes (32): INHBB, LEAP2, LYN, MIOX, MYL12B, MYL6B, MYLK, NAMPT, NDUFAB1, NDUFB1, NF1, NIN, NNT, NR3C1, NR4A1, NT5E, NUP98, PAX3, PCBD1, PDCD4, PDZK1, PFKP, PNP, POLA2, PRF1, PSMC6, PTPN14, RET, SIRT2, SMAD3, SUPT4H1, TTK

Column: 12967_2024_6051_MOESM13_ESM.xlsx-Sheet1-Unnamed_129
Genes (32): IRF4, LONP1, MAFF, MPI, MYL7, MYL9, NDP, NDUFB2, NDUFB7, NID2, NIN, NR0B2, NR3C1, NR4A2, NUSAP1, ODC1, P4HA1, PAX4, PDHA1, PDLIM3, PEX11A, PIM1, POLD1, POLR3G, PSEN1, PSMD1, PTPRE, RFC4, SMAD7, SPARC, SUPT5H, TUBA3C

Column: 12967_2024_6051_MOESM13_ESM.xlsx-Sheet1-Unnamed_130
Genes (31): IRF7, LPIN2, ME1, MXI1, MYLK, NDUFB3, NDUFS3, NECTIN1, NFKB1, NNMT, NOTCH2, NR1H4, NR4A3, NUDT4, ODC1, P2RX4, P4HA2, PCDHB1, PDHB, PDZK1, PGR, PLA2G4A, POLD2, PPA1, PSEN2, PSMD14, RHOB, SNAI2, SURF1, TF, TULP2

Column: 12967_2024_6051_MOESM13_ESM.xlsx-Sheet1-Unnamed_131
Genes (32): IRF8, MAN1A1, MMP12, MYO1C, NANP, NDUFB4, NECTIN2, NFKBIA, NKIRAS1, NOTCH2, NRP1, NUMA1, ODF2, OLR1, OPTN, P4HA1, PAM, PDCD1, PERP, PLAAT3, PLSCR1, POLD3, PPARA, PPIA, PSMD3, PTK2, RAB40C, RPN1, SPOP, TAF10, TFPI2, VDAC3

Column: 12967_2024_6051_MOESM13_ESM.xlsx-Sheet1-Unnamed_132
Genes (32): ITGAL, MAOA, MMP13, MYOG, NASP, NDUFB5, NECTIN3, NLRP3, NMT1, NT5E, NUSAP1, ORC5, OSBP2, PANX1, PCK1, PCP4, PDCD2L, PDE6B, PGR, PMAIP1, PML, POLE, PPP1R15A, PRDX6, PSMD7, RACK1, RARA, RRAD, SRI, TAF12, THBD, YBX2

Column: 12967_2024_6051_MOESM13_ESM.xlsx-Sheet1-Unnamed_133
Genes (32): ITGB2, MARCHF6, MMP14, MYOM1, NDST3, NDUFB6, NECTIN4, NMI, NTM, OMD, OPHN1, ORC6, P4HA2, PCSK1N, PDE4B, PDGFB, PDK2, PENK, PKP3, PNP, PODXL, POLE4, PRDX1, PSMD8, PSME1, RAD51C, RELA, RXRB, SYNE1, TAF13, THBS1, ZC2HC1C

Column: 12967_2024_6051_MOESM13_ESM.xlsx-Sheet1-Unnamed_134
Genes (31): ITK, MBL2, MMP15, MYOM2, NDUFB7, NDUFV3, NEGR1, NMUR1, ORM1, OXTR, PAFAH1B1, PC, PDCD1LG2, PDK1, PDLIM5, PHLDA1, PKP1, PLAAT3, PNPT1, POP7, PPIF, PSAT1, PTGES3, PTPRG, RAD9A, RETSAT, SELENOW, SYNJ2, TAF1C, TIMP1, ZC3H14

Column: 12967_2024_6051_MOESM13_ESM.xlsx-Sheet1-Unnamed_135
Genes (32): JAK2, MCCC2, MMP8, MYOZ1, NDUFB8, NEXN, NOD2, NOL3, P3H1, PALLD, PBK, PDCD4, PDK3, PDZK1IP1, PECAM1, PER1, PHTF2, PLAC1, PLAG1, PPM1D, PRSS23, PSMA2, PSMA3, PTS, PWP1, RALGDS, RHOB, SHOX2, TAF6, TENT4A, TIMP3, ZNRF4

Column: 12967_2024_6051_MOESM13_ESM.xlsx-Sheet1-Unnamed_136
Genes (31): KLRD1, MPP2, MSRB1, NAV2, NDUFC1, NF1, NPFFR2, NSDHL, PCGF5, PCOLCE, PDS5B, PEG3, PEMT, PFKFB3, PGLS, PIM1, PLK4, PNMT, PPP1R8, PSMA3, PSMA4, PTGES, RACK1, RAP1GDS1, RAP2B, RHOT2, SIGMAR1, TAF9, TFPI, TMPRSS6, ZPBP

Column: 12967_2024_6051_MOESM13_ESM.xlsx-Sheet1-Unnamed_137
Genes (31): KRT1, MT2A, MT3, NCAM1, NDUFC2, NF2, NT5E, OLR1, PCM1, PCOLCE2, PEX14, PFKL, PHLDA1, PICALM, PIGR, PLAGL1, PLK1, PLXNB1, PRDX4, PRKN, PSMB10, PSMB5, RAB17, RAD23B, RB1, RDH11, RNASEL, SLC25A4, TARBP2, TGFBR2, USP11

Column: 12967_2024_6051_MOESM13_ESM.xlsx-Sheet1-Unnamed_138
Genes (31): LCK, MTHFD1, NDUFS1, NFASC, NOS1, NOTCH4, OPRK1, P4HA1, PCNT, PDGFRB, PFKFB3, PFKP, PHLDA2, PIGQ, PLAT, PLEC, PLK4, PPIF, PRIM2, PRODH, PSMB2, PSMC2, RAB31, RAN, RCHY1, RDH16, ROCK1, SLC6A12, TGFBR3, TK2, VWF

Column: 12967_2024_6051_MOESM13_ESM.xlsx-Sheet1-Unnamed_139
Genes (30): LCP2, NDRG2, NDUFS2, NHERF4, NOTCH1, OLR1, OSM, P4HA2, PDLIM4, PDLIM5, PFKL, PGAM2, PLAU, PLIN2, PML, PPOX, PRKAR2B, PRKDC, PROP1, PSMB8, PSMC4, RANBP1, RAPGEFL1, REEP6, RETSAT, SAT1, SLC6A8, TJP1, TMED2, WDR1

Column: 12967_2024_6051_MOESM13_ESM.xlsx-Sheet1-Unnamed_140
Genes (29): LIF, NDUFS3, NFS1, NLGN2, NQO1, OSMR, PAM, PCLO, PFN2, PGF, PGM1, PIF1, PLAUR, PLPP1, POLA2, PPP2R5B, PRLR, PRPS1, PSMB9, PSMC6, PTGFR, RARA, RETSAT, RFC4, RGS16, SATB1, SOD2, TOGARAM1, TP53

Column: 12967_2024_6051_MOESM13_ESM.xlsx-Sheet1-Unnamed_141
Genes (30): LTB, NDUFS4, NINJ1, NLGN3, OCEL1, P2RX4, PAXIP1, PCSK9, PGK1, PHLDB1, PKD2, PLAUR, PLEK, PLEK2, PLSCR1, POLE, PRDX2, PRSS23, PSIP1, PSMD12, PSME1, PTPRJ, RASGRP1, RHBDF2, RNPS1, S100A10, SC5D, SPR, TSG101, VAV2

Column: 12967_2024_6051_MOESM13_ESM.xlsx-Sheet1-Unnamed_142
Genes (29): LY75, NDUFS6, NMT1, NRAP, P2RX7, PC, PDGFB, PGM1, PHYH, PLEKHG2, PLK2, PLOD1, PLVAP, PNP, POLQ, PSMC3IP, PSMD13, PSMD9, PSME2, PTGER3, RBBP8, RGS11, RNF19B, RPL14, SDHA, SLC20A1, SQSTM1, TYMS, VLDLR

Column: 12967_2024_6051_MOESM13_ESM.xlsx-Sheet1-Unnamed_143
Genes (29): LY86, NDUFS7, NPC1, NRTN, P2RY2, PDE4DIP, PDK3, PDP1, PGM2, PIM3, PLK1, PLOD2, PLPP3, POU2F1, PPBP, PRC1, PSMD14, PTGES, PTGS2, PTTG1, RAD23A, REEP1, RIBC2, RPL18, SDHC, SMAD7, STARD3, UMPS, WDR37

Column: 12967_2024_6051_MOESM13_ESM.xlsx-Sheet1-Unnamed_144
Genes (30): LYN, NDUFS8, NQO1, NRXN2, PCDH7, PDLIM7, PFKFB1, PFN1, PHKG1, PLIN2, PLOD3, PMEPA1, PPP1R15A, PPP4R2, PRAF2, PRIM2, PSME3, PTPN1, PTPN6, RACGAP1, RANBP10, RET, RPL22, RPL36, RSAD2, SDHD, SOD1, STIP1, UPF3B, YTHDC1

Column: 12967_2024_6051_MOESM13_ESM.xlsx-Sheet1-Unnamed_145
Genes (30): MAP3K7, NDUFV1, PALS1, PAPSS2, PDE4B, PFKM, PFKP, PHEX, PIM1, PMEPA1, PNRC1, POR, PRC1, PRDM1, PRKCH, PRMT5, PSMG1, PTPN2, RAB31, RAD1, RAP1GAP, RETREG1, RPL34, RPS12, RYR1, SERINC1, SOD2, STK25, USP11, ZMIZ1

Column: 12967_2024_6051_MOESM13_ESM.xlsx-Sheet1-Unnamed_146
Genes (29): MAP4K1, NDUFV2, PARD6G, PC, PDPN, PGAM1, PGAM2, PIK3CA, PKLR, PMP22, PPARG, PPP1R15A, PRELID3B, PREX1, PRNP, PRP4K, PSPH, PTPN6, RABEP1, RAD21, RBM38, RHOBTB3, RPL6, RPS27L, RYR2, SLC22A5, SPTAN1, SULT1A1, VPS28

Column: 12967_2024_6051_MOESM13_ESM.xlsx-Sheet1-Unnamed_147
Genes (29): MBL2, NNT, PARVA, PDK4, PGAM2, PICK1, PIK3CG, PIK3R5, PKP1, POSTN, PPM1B, PRKG2, PTCH1, PTGER4, PTTG1, PXN, QDPR, RAD50, RAPGEF6, RAPGEFL1, RBM5, RHOD, RPLP0, RRAD, SCGB1A1, SMS, SQSTM1, TACR3, VPS37B

Column: 12967_2024_6051_MOESM13_ESM.xlsx-Sheet1-Unnamed_148
Genes (27): MMP9, NQO2, PBX2, PDLIM5, PGK1, PIK3R5, PKIA, PLAC8, PLAUR, PPIB, PPP1R15B, PRRX1, PTGER2, PTGS2, RAB1A, RAB3GAP1, RAD51AP1, RBBP8, RBCK1, RCL1, RPS10, RPS6KA2, RRP8, SCN10A, SUCLA2, TAP1, VPS37D

Column: 12967_2024_6051_MOESM13_ESM.xlsx-Sheet1-Unnamed_149
Genes (29): MRPL3, OAT, PCDH1, PEMT, PGLS, PIM1, PLAUR, PLXNB2, PRDX3, PROK2, PRRX1, PSMB8, PTH1R, PTPRE, PURA, RABGAP1, RAD51C, RDH11, RET, RHAG, RIGI, RPS2, RRP12, RXRA, SELENOP, SUCLG1, TARS1, TGFB2, XPC

Column: 12967_2024_6051_MOESM13_ESM.xlsx-Sheet1-Unnamed_150
Genes (28): MTIF2, OGDH, PECAM1, PGD, PGM2, PLA2G4A, PLIN2, PPFIA4, PREB, PRSS2, PSEN1, PTBP2, PTRH2, PTX3, RACGAP1, RAN, RHCE, RIPK1, RIT1, RNASEH2A, RPS3, S100A10, SCARB1, SERPINA10, SUCLG2, TCHH, TGFBR3, ZNF707

Column: 12967_2024_6051_MOESM13_ESM.xlsx-Sheet1-Unnamed_151
Genes (29): NCF4, OPA1, PFN1, PGRMC1, PHKA2, PLA2G7, PNRC1, PPP1R3C, PTAFR, PTCD2, PTCD3, PTHLH, PUS1, RAD21, RALBP1, RANBP1, RCAN1, RHD, RIPK2, RPA1, RPS5, RPS6KA2, S100A4, SCNN1A, SERPINB2, TDO2, TFRC, TIMP1, ZWINT

Column: 12967_2024_6051_MOESM13_ESM.xlsx-Sheet1-Unnamed_152
Genes (28): NCK1, OXA1L, PIK3CB, PINK1, PKM, PLAT, PPARGC1A, PRNP, PTGER2, PTGER3, PTGS2, PTX3, RABGAP1L, RAD23B, RANBP9, RBBP7, REL, RIOK3, RNF213, RPN1, RPS6, S100A9, SAT1, SEC14L2, SGK1, TGFBRAP1, TIMP2, TP53INP2

Column: 12967_2024_6051_MOESM13_ESM.xlsx-Sheet1-Unnamed_153
Genes (28): NCR1, PDHA1, PIK3R3, PKP2, PLAUR, PLG, PPFIA4, PSEN2, PTGER4, PTPRR, PVR, QDPR, RAD54L, RAPGEF5, RELA, RFC1, RGS16, RNF123, RNF31, RRM1, RRM2, SCARB1, SDC1, SEMA3B, SHOX2, TIMP3, TMBIM6, UBE2L6

Column: 12967_2024_6051_MOESM13_ESM.xlsx-Sheet1-Unnamed_154
Genes (27): NLRP3, PDHB, PKD1, PLEK, PLOD1, PMM1, PPP1R15A, PTGIR, PTGIS, QSOX1, RAB34, RABGAP1L, RAPGEF6, RASAL2, RELB, RFC2, RHOB, RNF19A, RRP9, RSAD2, SCNN1A, SEC61A1, SFN, SIDT1, TNF, TST, UGDH

Column: 12967_2024_6051_MOESM13_ESM.xlsx-Sheet1-Unnamed_155
Genes (28): NME1, PDHX, PLCG1, PLG, PLOD2, POR, PPP1R3C, PTP4A3, PTPRE, RASA1, RBL1, RBM4, REEP5, RFC3, RGS4, RHOB, RHOH, RSL1D1, RTP4, SC5D, SCUBE2, SDCBP, SERPINB5, SH3BP5, SKIL, TNFRSF12A, TUBA4A, UROD

Column: 12967_2024_6051_MOESM13_ESM.xlsx-Sheet1-Unnamed_156
Genes (28): NOS2, PDK4, PLSCR1, PMM2, PPARD, PPP2R2C, PRDX5, PVALB, PVR, RASA2, RBM14, RBP4, REEP6, RHOB, RIGI, RNASEH2A, RNH1, RUVBL2, SAMD9L, SCD, SEC14L1, SEMA3B, SERTAD3, SIAH2, SLC12A3, TNFSF10, TYRO3, UROS

Column: 12967_2024_6051_MOESM13_ESM.xlsx-Sheet1-Unnamed_157
Genes (28): NPM1, PDP1, POLR3K, PPP2CB, PRKCA, PROS1, PTEN, PYGM, RAF1, RASAL2, RELN, RETN, RIPK2, RORA, RPA1, RPA2, SAMHD1, SAT1, SDF2L1, SELENBP1, SERBP1, SERPINA1, SESN1, SLC16A1, SLC16A7, TOP2A, UROD, VNN1

Column: 12967_2024_6051_MOESM13_ESM.xlsx-Sheet1-Unnamed_158
Genes (27): PF4, PHB2, PPFIA4, PPP4C, PSMB10, PTK2, PYGM, RASGRP1, RB1, RETN, RETSAT, RFC1, RNF19B, RPA2, RPS6KA5, RRAGD, SCG2, SEC11A, SECTM1, SERPINA3, SET, SFN, SIDT2, SLC19A2, SLC25A23, TSPO, WIZ

Column: 12967_2024_6051_MOESM13_ESM.xlsx-Sheet1-Unnamed_159
Genes (28): PHYH, PPIA, PRCP, PRF1, PTGDS, PTPRC, RBPJ, REEP1, RELA, RGS16, RHOF, RIOK3, RPA3, S100A1, SAP30, SAT1, SDC1, SELP, SERP1, SERPINA5, SF3A1, SLC10A3, SLC19A2, SLC1A1, SLC29A3, TXNIP, YKT6, YWHAH

Column: 12967_2024_6051_MOESM13_ESM.xlsx-Sheet1-Unnamed_160
Genes (25): PMPCA, PPP2CB, PRDM4, PRKCB, PTGES, RAC2, RGS1, RHOT2, RIT1, RMDN3, RORA, RRM2, SATB1, SCN9A, SDC4, SERPING1, SERPINH1, SF3B3, SFN, SFPQ, SLC11A2, SLC1A4, SLC30A3, SLC35D1, VDAC2

Column: 12967_2024_6051_MOESM13_ESM.xlsx-Sheet1-Unnamed_161
Genes (26): POLR2F, PREP, PRKCG, PRPS1, PTGES3, RASA1, RGS16, RICTOR, RNF11, RRAGD, RYR1, SCG3, SELL, SERPINB2, SERPINE1, SGK1, SHMT1, SHMT2, SLAMF7, SLC12A2, SLC22A4, SLC22A5, SLC25A3, SLC38A3, SLC3A2, WEE1

Column: 12967_2024_6051_MOESM13_ESM.xlsx-Sheet1-Unnamed_162
Genes (26): POR, PRKCD, PSMB10, PSMC4, PTGR1, RHOF, RHOG, ROCK1, RREB1, S100A4, SCD, SCG5, SELP, SERPINB8, SERPINE2, SIAH2, SKAP2, SLBP, SLC24A3, SLC25A28, SLC25A37, SLC38A1, SLC5A5, SLC7A11, SMARCC1, XIAP

Column: 12967_2024_6051_MOESM13_ESM.xlsx-Sheet1-Unnamed_163
Genes (24): PRDX3, PRSS3, PTPN6, PTS, PYGB, RIPK2, RRAS, RTN3, SAC3D1, SAP30, SCHIP1, SCN1B, SERPINB6, SERPINE1, SERPINH1, SLA, SLC16A1, SLC25A38, SLC26A2, SLC6A14, SLC7A1, SMC1A, SNRPA, SOCS1

Column: 12967_2024_6051_MOESM13_ESM.xlsx-Sheet1-Unnamed_164
Genes (24): PRSS36, PTPRC, PYCR1, PYGL, RETSAT, RNF144B, RSU1, SAMM50, SASS6, SCARB1, SDCCAG8, SERPINC1, SFRP1, SGCA, SGK1, SLC1A4, SLC27A2, SLC2A1, SLC6A3, SLC7A5, SMC3, SNRPA1, SOCS3, SP1

Column: 12967_2024_6051_MOESM13_ESM.xlsx-Sheet1-Unnamed_165
Genes (25): PSEN1, QSOX1, RAP1GAP, RARS1, RHOT1, ROS1, SCARB1, SDC2, SDC3, SEMA3B, SEPTIN9, SFRP4, SGCD, SH3BGRL2, SIK1, SLC1A5, SLC22A5, SLC2A1, SLC30A1, SMAD3, SMC4, SMPX, SNRPB2, SOD2, SPHK1

Column: 12967_2024_6051_MOESM13_ESM.xlsx-Sheet1-Unnamed_166
Genes (25): PSMB9, RARS1, RBP4, RHOT2, RIPK2, RTP4, SCP2, SDC3, SERPINA3, SGCB, SGCE, SGCG, SHE, SHROOM1, SLC16A6, SLC24A3, SLC2A1, SLC30A10, SLC37A1, SMARCC1, SMC6, SNCB, SNRPD1, SP110, ST14

Column: 12967_2024_6051_MOESM13_ESM.xlsx-Sheet1-Unnamed_167
Genes (24): RABIF, RBCK1, REG1A, RPL39, SCARF1, SDC4, SDHA, SDHB, SGCD, SH2B1, SHC1, SHROOM2, SLC1A5, SLC26A2, SLC2A3, SLC39A6, SLC4A1, SLPI, SMC1A, SNN, SNRPB, SNRPD2, SPPL2A, STEAP3

Column: 12967_2024_6051_MOESM13_ESM.xlsx-Sheet1-Unnamed_168
Genes (25): RAF1, RETSAT, RPE, RPL3L, SCN1B, SDHB, SDHC, SELENBP1, SGCG, SH3BGR, SHROOM2, SLC27A2, SLC29A2, SLC2A6, SLC37A4, SLC66A2, SLC7A2, SMC1A, SMC2, SNAP25, SNRPD3, SOX10, SPAG5, SRI, STOM

Column: 12967_2024_6051_MOESM13_ESM.xlsx-Sheet1-Unnamed_169
Genes (24): RASGRP1, RPL9, RRAGD, SAR1B, SDHC, SELE, SERPINE1, SIRPA, SIRT2, SLC19A1, SLC29A1, SLC2A3, SLC6A6, SLC6A8, SLC7A5, SMAD3, SMC3, SMC4, SNAP91, SNRPG, SPC24, SPHK2, SSPN, TAP1

Column: 12967_2024_6051_MOESM13_ESM.xlsx-Sheet1-Unnamed_170
Genes (25): RBSN, RPS19, SAP30, SDHD, SELENOS, SERPINA6, SIAH2, SKAP2, SLC1A5, SLC2A8, SLC39A8, SLC6A8, SLC6A9, SLC7A11, SLIT2, SMC4, SNN, SNRPD1, SNX24, SOX9, SPC25, SPRR3, SRM, ST3GAL5, TAX1BP3

Column: 12967_2024_6051_MOESM13_ESM.xlsx-Sheet1-Unnamed_171
Genes (23): RCE1, RPS3A, SDC1, SELL, SERPINE1, SLC25A1, SLC25A11, SLC30A3, SLC7A11, SLC7A5, SLIT3, SLN, SMPDL3A, SOCS3, SORBS2, SOX3, SPARCL1, SPTBN2, SQLE, SRPK1, SRSF1, ST8SIA4, TCHH

Column: 12967_2024_6051_MOESM13_ESM.xlsx-Sheet1-Unnamed_172
Genes (24): RHOG, RPS9, SDC2, SEMA4D, SERTAD1, SLC25A10, SLC25A12, SLC2A1, SLIT2, SMOX, SMTN, SNAI2, SNX10, SNX14, SOD2, SORD, SOS1, SPON1, SRSF1, SRSF2, SSTR4, STAT1, STC2, TCN2

Column: 12967_2024_6051_MOESM13_ESM.xlsx-Sheet1-Unnamed_173
Genes (25): RNF4, SDC3, SERPINE1, SHMT2, SIT1, SLC25A20, SLC27A1, SLC2A3, SNCA, SNTB1, SNX9, SOD3, SORBS3, SORD, SPHK1, SPP1, SPTAN1, SQLE, SRSF10, SRSF2, SSRP1, STAG3, STAT2, SULT2B1, TGFA

Column: 12967_2024_6051_MOESM13_ESM.xlsx-Sheet1-Unnamed_174
Genes (24): S100A12, SDHC, SGMS2, SLC12A4, SLC25A3, SLC2A5, SLC5A6, SOCS1, SORBS1, SOX3, SPARC, SPEG, SPRY2, SPSB1, SPTA1, SPTBN1, SQSTM1, SRSF2, SRSF3, STAG1, STAT3, SVIL, SYNPO, TGFB1

Column: 12967_2024_6051_MOESM13_ESM.xlsx-Sheet1-Unnamed_175
Genes (25): S100A13, SLAMF1, SLC16A3, SLC1A5, SLC25A4, SLC37A4, SLC66A3, SOCS2, SOCS5, SORBS3, SPOCK1, SPTB, SQSTM1, SRC, SRD5A1, SRSF7, SS18, SSH2, ST14, ST6GAL1, STAT4, STMN1, SYBU, TAS2R4, TM4SF1

Column: 12967_2024_6051_MOESM13_ESM.xlsx-Sheet1-Unnamed_176
Genes (24): S100A9, SLC11A2, SLC22A1, SLC25A10, SLC25A5, SLC6A6, SNCG, SPARC, SPI1, SPP1, SSB, SSR1, ST6GALNAC2, STAG1, STAT5A, STAU1, STRN, STX4, SUV39H1, SYNGR1, SYNJ1, TAP1, TCF7L1, TM7SF3

Column: 12967_2024_6051_MOESM13_ESM.xlsx-Sheet1-Unnamed_177
Genes (24): SCG3, SLC1A2, SLC25A13, SLC25A6, SLC35B1, SOD1, SPDEF, SPRED2, SRGN, SRPX, SSBP1, STARD4, STIL, STK38L, SYK, SYNCRIP, SYT12, TAGLN, TAL1, TANK, TAPBP, TCL1A, TFPI, TNFSF9

Column: 12967_2024_6051_MOESM13_ESM.xlsx-Sheet1-Unnamed_178
Genes (25): SERPINA1, SLC28A2, SLC35A3, SLC35D1, SORBS1, SPEG, SPRY4, ST8SIA4, STARD7, STBD1, STC1, STMN1, SUCLA2, SULT2B1, SUN2, SYMPK, TACC3, TAP1, TBC1D30, TCEA1, TDRD7, TENM2, TFPI2, TLR8, TNNI1

Column: 12967_2024_6051_MOESM13_ESM.xlsx-Sheet1-Unnamed_179
Genes (23): FASTKD4, SERPINB2, SLC31A1, SLC37A4, SLC46A3, SOWAHC, SPHK1, ST3GAL4, STAB1, STC1, STIP1, SUCLG1, SUV39H1, SYNCRIP, SYNPO, TAOK2, TENT5C, TFAP2C, TGFB1, TGIF1, TMEM100, TMT1B, TOB1

Column: 12967_2024_6051_MOESM13_ESM.xlsx-Sheet1-Unnamed_180
Genes (23): SERPINC1, SLC31A2, SLC6A12, SOD1, SPARCL1, SPTAN1, STAT1, STC2, SUPV3L1, SWAP70, SYNCRIP, SYTL2, TAOK2, TARDBP, TCF19, TEX15, TFDP2, TFF1, TGFBI, TIPARP, TMEM158, TNFAIP2, TP53

Column: 12967_2024_6051_MOESM13_ESM.xlsx-Sheet1-Unnamed_181
Genes (23): SERPINE1, SLC4A4, SLC6A6, SOX9, SQOR, SSPN, STAT4, SULT2B1, SURF1, SYNGR2, TACC3, TBCD, TBK1, TCP1, TFAP2B, TFF3, TFRC, TGFBR3, THBS3, TLR2, TMEM176A, TNFAIP3, TP63

Column: 12967_2024_6051_MOESM13_ESM.xlsx-Sheet1-Unnamed_182
Genes (25): SERPING1, SLC7A1, SMOX, SPAG4, SSPN, STC2, SYT11, TAP1, TCEA1, TCIRG1, TENT4A, TES, TFCP2L1, TFDP1, TFPI2, TGIF2, TGM2, THY1, TIAM1, TIMELESS, TMCC2, TMEM176B, TNC, TNFAIP6, TPD52L1

Column: 12967_2024_6051_MOESM13_ESM.xlsx-Sheet1-Unnamed_183
Genes (24): SH2B3, SLC7A2, SPINT2, SRD5A3, STAT5A, SVIL, TAP2, TES, TFDP1, TFF2, TGFB3, TGM2, TH, THBS1, TIAL1, TIMM10, TIPIN, TLK1, TMEM9B, TNF, TNFAIP3, TNFSF10, TOMM70, TPRKB

Column: 12967_2024_6051_MOESM13_ESM.xlsx-Sheet1-Unnamed_184
Genes (24): SIRT6, SPHK1, SSR3, STC1, STOM, SYNGR2, TAPBP, TFRC, TG, TGFB1, TGFBI, THBS2, THSD4, TIAM1, TIMM13, TJP1, TK1, TNFAIP2, TNFRSF1B, TNRC6B, TOP2A, TOR1B, TRA2B, TRAF4

Column: 12967_2024_6051_MOESM13_ESM.xlsx-Sheet1-Unnamed_185
Genes (24): SPOCK2, SRI, STC2, SUCLG1, TAGLN, TAT, TGFB1, TGFB2, TGM2, THY1, TIAM1, TIMM17A, TJP3, TLE3, TLR7, TM7SF2, TMEM8B, TMPO, TNFAIP3, TNNT2, TNS1, TPX2, TRAFD1, TRIM28

Column: 12967_2024_6051_MOESM13_ESM.xlsx-Sheet1-Unnamed_186
Genes (24): SRC, STAB1, STMN1, SULT1A1, TCAP, TDO2, TGFB2, TGM1, TIMM50, TIMP1, TIPARP, TMEM97, TMPO, TMPRSS3, TNFAIP6, TNFRSF11B, TNFRSF18, TOP1, TOP2A, TOR1AIP2, TRIAP1, TRIM14, TRIO, TUFM

Column: 12967_2024_6051_MOESM13_ESM.xlsx-Sheet1-Unnamed_187
Genes (24): STX4, TACR1, TALDO1, TEAD4, TGFB2, THNSL2, THY1, TIMM8B, TIMP3, TJP3, TKTL1, TNFAIP8, TNFRSF1B, TNNC1, TNPO2, TOMM40, TP53, TPH1, TRAF1, TRAK2, TRIB3, TRIM21, TSC1, TXNL4A

Column: 12967_2024_6051_MOESM13_ESM.xlsx-Sheet1-Unnamed_188
Genes (25): TACR3, TANK, TFF3, TFPI2, TGFB1, THRB, TIMM9, TIMP1, TKFC, TMEM164, TMEM45A, TNC, TNFRSF21, TNFRSF9, TOB1, TOP1, TPI1, TRA2B, TRAF1, TRIM10, TRIM25, TRO, TSC22D1, TTK, TYMS

Column: 12967_2024_6051_MOESM13_ESM.xlsx-Sheet1-Unnamed_189
Genes (23): TAPBP, TGFA, TIMP1, TKT, TLR1, TLX1, TMBIM6, TMPRSS3, TNFAIP3, TNFRSF4, TNFSF9, TNNC1, TOMM22, TOP2A, TRIB1, TRIB3, TRIM26, TRIM58, TRIP13, TSC1, TSPYL2, TUBA4A, U2AF1

Column: 12967_2024_6051_MOESM13_ESM.xlsx-Sheet1-Unnamed_190
Genes (22): TGFBI, TIMP1, TIMP2, TLR2, TMEM176B, TNFRSF11B, TNFRSF8, TNIP1, TNNC2, TNNI3, TOB1, TOMM70, TPBG, TPX2, TRIB2, TSPAN4, TSPAN5, TUBA4A, TUBB, TUBD1, TXNIP, UBA2

Column: 12967_2024_6051_MOESM13_ESM.xlsx-Sheet1-Unnamed_191
Genes (23): TKTL1, TLR1, TLR3, TMEM97, TMPRSS6, TNFRSF12A, TNFRSF9, TNIP2, TNNI1, TPBG, TPD52, TPD52L1, TRA2B, TSHB, TSPAN1, TSPO2, TST, TUBG1, TUBGCP2, UBE2E1, UBE2L6, UPP1, UQCR10

Column: 12967_2024_6051_MOESM13_ESM.xlsx-Sheet1-Unnamed_192
Genes (25): TLR2, TLR6, TNFAIP3, TNFRSF1A, TNFSF10, TNNI2, TPBG, TPD52L1, TPI1, TPM1, TPSAB1, TRAF1, TRAIP, TSPAN13, TUBGCP3, TXNRD1, TYR, UBC, UBE2L3, UBE2S, UGT2B17, UPP1, UQCR11, VAMP8, VASP

Column: 12967_2024_6051_MOESM13_ESM.xlsx-Sheet1-Unnamed_193
Genes (25): TLR3, TNF, TNFSF11, TNNT1, TPI1, TPM2, TPST1, TPST2, TRIB1, TRIM29, TROAP, TSKU, TSPAN7, TUBGCP5, UBAC1, UBE2D3, UBE2T, UBQLN1, UPK3B, UQCRB, USP1, USP14, USP18, VAV2, VDR

Column: 12967_2024_6051_MOESM13_ESM.xlsx-Sheet1-Unnamed_194
Genes (25): TNFAIP6, TNNT2, TPD52, TPM4, TPST1, TRAF1, TRIP10, TSPAN13, TTC39A, TTK, TTPA, TUBGCP6, UBR7, UCHL5, UCK1, UCP2, UGP2, UQCRC1, USH1C, USP15, VAMP5, VBP1, VCAM1, VPREB1, VWA5A

Column: 12967_2024_6051_MOESM13_ESM.xlsx-Sheet1-Unnamed_195
Genes (25): TNFRSF1B, TNNT3, TRAF2, TSC22D1, TST, TTC39B, TUBB2B, TXN, TYR, UBE2C, UCP2, UFM1, UNG, UQCRC2, UROD, USP12, USP16, UXT, VAMP8, VCAM1, VCAN, VDAC1, VEGFA, VPS50, WRAP73

Column: 12967_2024_6051_MOESM13_ESM.xlsx-Sheet1-Unnamed_196
Genes (23): TNFRSF9, TPD52L1, TRAT1, TUBB2A, TWSG1, UBE2S, UGCG, UGDH, UGP2, UNG, UQCR10, UQCRFS1, UROS, USP1, USP8, VCAM1, VCAN, VCL, VDAC3, VHL, VWA5A, WNT16, WWP1

Column: 12967_2024_6051_MOESM13_ESM.xlsx-Sheet1-Unnamed_197
Genes (23): TNFSF10, TPM2, UBE2D1, UCK2, UNC119, UNC13B, UPB1, UQCR11, UQCRH, USO1, USP15, VCAN, VCPIP1, VEGFA, VLDLR, VWF, WARS1, WASF1, WDR33, WDR90, XPC, XPO1, YBX2

Column: 12967_2024_6051_MOESM13_ESM.xlsx-Sheet1-Unnamed_198
Genes (24): TNFSF15, TPM3, UBE2N, UMPS, UPF1, UPP1, UQCRC1, UQCRQ, VEGFA, VEGFC, VEZF1, VLDLR, WAS, WASF2, WASL, WEE1, WFS1, WNT7A, WSB1, XAF1, XPOT, YPEL1, YRDC, ZBTB16

Column: 12967_2024_6051_MOESM13_ESM.xlsx-Sheet1-Unnamed_199
Genes (23): TNFSF9, TSC2, UQCRQ, VDAC1, VIM, VLDLR, VNN1, WARS1, WASL, WLS, WNK4, WRN, WWC1, XBP1, XCL1, XK, XPNPEP1, XPO1, XRCC6, YRDC, ZBTB10, ZBTB16, ZFP36L1

Column: 12967_2024_6051_MOESM13_ESM.xlsx-Sheet1-Unnamed_200
Genes (22): TPBG, VDAC2, VEGFB, VIPR1, VTN, WAS, WIPF1, XBP1, XPO1, XPO7, XRCC3, XRCC6, XYLT2, YWHAE, YWHAH, ZBP1, ZC2HC1C, ZC3H12A, ZEB1, ZFP36, ZMAT3, ZNF277

Column: 12967_2024_6051_MOESM13_ESM.xlsx-Sheet1-Unnamed_201
Genes (21): VDAC3, VIP, WNT5A, WWTR1, XDH, YKT6, YPEL5, YTHDC1, YWHAG, YWHAQ, ZAP70, ZFP36, ZFPM2, ZNF112, ZNF185, ZNF292, ZNF365, ZNF639, ZNFX1, ZW10, ZYX

Column: 12967_2024_6051_MOESM18_ESM.xlsx-Sheet1-Unnamed_1
Genes (116): ABL1, AURKA, AURKB, BARD1, BIRC5, BRCA2, BUB1, BUB3, CBX1, CCNA2, CCNB2, CCNF, CDC20, CDC25A, CDC25B, CDC45, CDC6, CDC7, CDK1, CDK4, CDKN2C, CDKN3, CENPA, CENPE, CENPF, CHAF1A, CHEK1, CKS1B, CKS2, DBF4, DDX39A, DKC1, DTYMK, E2F1, E2F2, E2F3, E2F4, EGF, ESPL1, EXO1, EZH2, FBXO5, GINS2, HMGA1, HMGB3, HMMR, HNRNPU, ILF3, INCENP, KIF11, KIF15, KIF20B, KIF22, KIF23, KIF2C, KIF4A, KPNA2, KPNB1, LBR, LIG3, LMNB1, MAD2L1, MARCKS, MCM2, MCM3, MCM5, MCM6, MEIS2, MKI67, MT2A, MYBL2, NASP, NDC80, NEK2, NUSAP1, ORC6, PBK, PLK1, PLK4, PML, POLA2, POLQ, PRC1, PRIM2, PTTG1, RACGAP1, RAD21, RAD54L, RASAL2, RBL1, SAP30, SLC38A1, SLC7A1, SLC7A5, SMAD3, SMARCC1, SMC2, SMC4, SNRPD1, SQLE, STIL, STMN1, SUV39H1, TACC3, TGFB1, TMPO, TNPO2, TOP2A, TPX2, TRAIP, TROAP, TTK, UBE2C, UBE2S, UCK2, XPO1

Column: 12967_2024_6051_MOESM19_ESM.xlsx-Sheet1-Unnamed_1
Genes (150): ABL1, AMD1, AURKA, AURKB, BARD1, BIRC5, BRCA2, BUB1, BUB3, CASP8AP2, CBX1, CCNA2, CCNB2, CCNF, CCNT1, CDC20, CDC25A, CDC25B, CDC27, CDC45, CDC6, CDC7, CDK1, CDK4, CDKN2C, CDKN3, CENPA, CENPE, CENPF, CHAF1A, CHEK1, CHMP1A, CKS1B, CKS2, CTCF, CUL1, CUL4A, DBF4, DDX39A, DKC1, DR1, DTYMK, E2F1, E2F2, E2F3, E2F4, EFNA5, EGF, ESPL1, EWSR1, EXO1, EZH2, FBXO5, G3BP1, GINS2, GSPT1, HIF1A, HMGA1, HMGN2, HMMR, HNRNPD, HNRNPU, HSPA8, HUS1, ILF3, INCENP, KATNA1, KIF11, KIF15, KIF20B, KIF22, KIF23, KIF2C, KIF4A, KIF5B, KPNA2, KPNB1, LBR, LIG3, LMNB1, MAD2L1, MARCKS, MCM2, MCM3, MCM5, MCM6, MKI67, MNAT1, MTF2, MYBL2, NASP, NDC80, NEK2, NOLC1, NUCLEOLIN, NUP50, NUP98, NUSAP1, ODC1, ODF2, ORC5, ORC6, PBK, PLK1, PLK4, POLA2, POLQ, PRC1, PRIM2, PRMT5, PRP4K, PTTG1, RACGAP1, RAD21, RAD54L, RBL1, RBM14, RPA2, SAP30, SFPQ, SLC12A2, SLC38A1, SLC7A1, SMARCC1, SMC1A, SMC2, SMC4, SNRPD1, SRSF1, SRSF10, SRSF2, STIL, STMN1, SUV39H1, SYNCRIP, TACC3, TFDP1, TGFB1, TOP1, TOP2A, TPX2, TRA2B, TRAIP, TROAP, TTK, UBE2C, UBE2S, UCK2, WRN, XPO1
